Paper: PMC13193452
Gene lists read by software from the paper's tables and supplementary files (Rummagene). Names were converted to human gene symbols, whatever the organism studied; row order is not kept.

Column: pbio.3003803.s013.xlsx-4_BMP24MO2d-StK0-name
Genes (1357): PPP2R1B, THBS3, FGF16, MRM1, PSMA2, ADK, DDX54, TSG101, GNAQ, PTRH2, DCAF6, BOK, MIGA2, ODAD2, POMGNT1, MSX2, NIPAL1, GPR155, MUL1, PPAT, COQ2, TTC6, SLC11A1, ABHD17B, ADAM29, TTI2, SNRNP200, GPD1, VPS26A, ERCC6, CNEP1R1, DPP8, CACFD1, CFAP418, MYC, FIS1, BMPR1A, ACP5, OSTM1, MLEC, THOC1, MMP9, CHMP4B, MTFR1, CPAP, TSPAN5, TP53INP1, DMRT3, TNS3, FARP1, SLC18B1, SECISBP2, MCM4, LHFPL7, HM13, NOL11, PPIL6, COG8, SOX4, KATNA1, BTRC, DHX15, SRSF2, CEPT1, WBP2, STOM, PEX10, CHL1, NOG, HAPSTR1, RBX1, CCDC47, CNTROB, POLRMT, SLC25A11, AMACR, HSPE1, KIN, CSE1L, PAK3, COX6A1, PLEKHF2, BRF1, RACGAP1, RSPH14, PSMA1, DNAJC13, CEP72, HOXD3, SPPL2A, CPSF3, COASY, TACC2, CYLD, EMC3, VCP, TYMP, EIF2D, GMPPB, FAIM, SYAP1, GRINA, DEK, DENND1A, MCM3, CFAP20, ASCC3, DIAPH1, EMC8, SYNPR, LRRCC1, MAPRE2, SLU7, HNRNPH1, UBE2M, JUN, DDX17, NIP7, HGS, ZUP1, XRCC5, PDE6D, DERL1, GPR107, CRACR2A, MKNK1, HCCS, CPB2, AHCY, RAD54B, CNTN1, SELENOS, TTC13, DHPS, SPPL3, MAF, DYM, FECH, ABCA5, LMO7, SLC25A27, NUDT8, RO60, SYCP2, MTHFR, MSH2, ALG12, UTP18, PIK3AP1, FRRS1, RGS17, SULT1C3, SKAP2, SOX8, TTC39C, AMFR, EVA1C, BAZ1B, AKR1A1, LANCL3, METTL16, TSPAN3, PRPF18, HSDL2, PRKCD, AKT1, RNF115, RNASEH2A, ASF1A, USP31, CHMP1A, DRAM2, RNASEH2C, SH3GL1, FEZF1, DENND10, KASH5, KLHL20, DGKI, B3GNT2, IDI1, DNMT1, CD38, ME1, NSUN2, STK31, DPY19L1, PTEN, AURKA, VTI1A, RAB11A, GDAP2, DPH2, CIP2A, SURF4, GET3, TMEM165, ACOX3, SLC68A1, C5, TRPM7, MTHFS, KATNAL2, COL4A1, TXNRD1, HIBADH, CHCHD4, SDCBP, UBA3, BEND3, UBAP1, DERA, CHRNA7, SINHCAF, LGMN, CENATAC, UBA1, KIAA1614, ETV1, MCM6, EPC1, INTS10, REEP2, MOB4, TMEM127, GET4, FGF8, SNX9, FSTL1, PRDM9, MVP, SORT1, SPSB3, FLCN, ARPC4, SNX4, HARS1, ZNF207, TMPPE, GRIN1, AMDHD1, ZFYVE27, SLA, SMC2, MCM10, FAM8A1, NMD3, CFAP298, ADAMTS9, URB2, NUDT21, RAD21, FBXO36, WDR86, ADAMTSL2, WNT11, NECAP1, RAB34, RDX, PANK4, AGBL2, MITF, RETSAT, M6PR, CLSPN, CEP295, GTPBP1, IPO5, MAPKAPK3, LHX1, RNF26, RPS6KB2, TK1, SLC39A9, TRIAP1, FARS2, SMCHD1, HDC, DHRSX, HIRIP3, ADRB2, METTL6, MUSK, SLC38A7, TNC, SNRNP27, EVC2, TBXAS1, PTPRM, ADAMTS17, TIMM23, CACUL1, PGAP2, TBC1D16, PPP2CB, GATA3, FAF2, GALE, CDK5RAP3, ADRM1, XPNPEP1, TRAF3, TBX5, MPDU1, CCND3, WAC, CEBPB, DVL3, PSMD4, DHDDS, MCF2L, PDCD6IP, RANGAP1, P4HTM, CRCP, ALDH18A1, NRP2, RPN2, ESYT3, NDUFAF1, BTBD1, CALU, SMARCAL1, TMEM203, SF3A2, SPMIP7, JUND, ANKZF1, GPR22, NPC2, SLC28A3, MIS12, CHAC1, WDR7, SLBP, PTGES2, PPIL2, RASL11A, COQ6, HOXC4, AGMAT, NDFIP2, SAMD8, RERE, TAF8, POLA1, WDR54, SAMD4B, ABHD11, C1orf50, LHFPL2, DARS1, EPB41L4A, TIPIN, LRRC40, UBE3C, XRN1, GCC1, HPGD, MAP1LC3C, AACS, SPRYD7, MBNL2, NOP2, TDP1, PMPCA, C1D, TMPRSS6, AKNA, RB1CC1, FNBP1, GRID2IP, SPTLC1, ASCL1, CPN1, ARFIP1, PTTG1IP, NAA38, FAHD2A, PITRM1, OSTC, LARP6, PA2G4, OSBPL8, STX5, OARD1, TBC1D15, EPS15L1, CCDC57, TARBP1, PGK1, SNRNP70, BRIP1, OTP, WWOX, CCDC43, TMC5, DTNA, CRKL, POFUT2, NOC2L, DNAJB12, IDH1, SOSTDC1, SLC7A9, CTNS, SACS, AGRN, BCAT1, CYRIB, SPICE1, NOL4, ERMP1, HRC, CHKA, HOMER2, SLC2A8, ARCN1, NOLC1, SUCLA2, AQR, TVP23B, FNBP4, FANK1, NUSAP1, CLIP4, SLC36A4, NAP1L1, DTL, PIGF, EIF4EBP3, POC5, GOSR2, BAG3, NDUFS3, CWC27, MPO, DTD1, ATP6AP1, PASK, PDPR, PAFAH1B2, HERC1, ATF6B, VPS28, GTF2B, CSRP2, SRSF1, ATP5F1C, BAK1, SLC38A2, RSPH10B, ALDH3B1, BPNT1, MED26, MYD88, ERGIC2, BMP7, GPSM2, CLIC6, ADORA1, RRM1, ANTXR1, KCNH4, ACAD10, RPL22, MYH3, TSPAN13, RNF123, EDF1, MAN1A2, G3BP2, SLC22A13, LIPT2, INSM2, RND3, ABCD3, MYG1, TM9SF3, GLRX3, MCOLN2, PSMD8, PPP1R3E, MRPS16, MAT2B, GADD45G, ARL1, TMEM161B, ISL1, RAB13, RAB35, WRN, HSPG2, RNASEH1, MRPS33, LDB2, FAM149A, CTPS1, ELF2, MEP1B, SBDS, PLD4, RFFL, UGT1A1, SSBP2, FUBP3, DPYD, WDR45, CHMP2B, TBC1D23, VPS29, DCPH1, C8orf33, DSCC1, GALT, CHN1, LMAN1, TMEM50A, ACAT2, SZRD1, POLR1D, WDR77, TP53I3, LARP7, CFAP61, SMC5, RELCH, CHEK2, TMEM43, LMAN2, MBTD1, ALG11, CAD, TXNDC17, CREB3L1, GSS, CFAP69, SLC25A36, SPART, UBA2, CCDC25, RECK, RPE, F13A1, SMO, DDX47, ALDH1L2, TRERF1, SLC16A2, TXNL1, PCSK5, TCF12, SHMT1, DDX20, HSBP1, COPS2, RBBP4, ANKMY1, OAT, WDR47, CPSF6, TREH, ACADSB, CANX, PGAP3, TTN, ALDH5A1, CLCC1, SLC39A11, NFAT5, ABTB2, EDEM2, TOX4, HDAC2, EZH1, PM20D2, PARD6B, SYF2, ABRAXAS2, VPS39, MIMS2, RAPGEF1, TRAIP, SF3A1, ZNFX1, PLOD1, ETFA, METAP2, PPP1R16B, PHGDH, HIPK1, DGLUCY, RGMB, RNASEH2B, RNF8, RANBP1, AKAP1, WDR76, GLB1L, FER1L6, CSGALNACT1, DNAJC11, EFCAB12, TGS1, DCX, CDIN1, SH3GLB1, PHYKPL, USB1, ABCD2, NDC80, SMAD7, H3C15, WDR31, ODAD4, HTATSF1, SVOP, HMGCS1, SPNS3, MOS, PKD2, TOMM70, RFC3, FAM241B, GINS1, PIF1, PSMD1, CLCN7, DAP3, PCBP3, JAG2, PARP2, CNPY3, AGAP3, STK24, GPLD1, ADCY3, RNMT, PISD, ASCC1, CCNL1, PTCH1, RRBP1, BTBD16, SGSM3, MCM5, SORBS1, MINDY2, FSCN1, KIF14, SLC60A1, TMOD1, GCC2, CREB1, TMED7, NFXL1, UBC, ATM, CSPP1, XPO6, FKBP8, USP10, GMFG, VWA7, SYT9, CHD1, PPM1B, SEL1L, ALAS1, APOB, NINL, PTPRQ, SLC35F5, CCT4, AKR7A2, A2ML1, YBX2, HMCN1, METTL4, DDI2, FGFR4, SPDEF, YIPF3, SP5, WNT10A, TUBG2, ERCC2, HEATR5B, PPCS, MAD2L1, ERCC3, CCDC62, TRMT6, CFAP95, PREB, ARSB, VPS35, ENTPD4, LARS1, SF1, FST, PURA, C16orf89, ODR4, SIX2, TCAIM, CTNNB1, HMGCR, COPS7B, RNF217, NAA10, USP14, ASCL4, SCAMP2, TSNARE1, SLC38A10, BAX, POGLUT1, SELENBP1, GOT1, NTMT1, WLS, PRDX6, FOXB1, PDE11A, RHOA, UBE4A, NAA40, CCDC85C, GARRE1, PRDX4, PSMC4, MTCH2, TPPP, ACTL6A, PIGT, STT3A, CRB1, NELFCD, EBNA1BP2, B3GAT1, TBC1D12, GOLGA4, ERCC4, IQCH, SIX6, CCDC81, CACTIN, GRIPAP1, POLD2, CANT1, CHD1L, RCOR3, C9orf72, WDHD1, VAMP1, CROCC, FOLR1, TRIB1, KLF7, SNRPC, BAP1, NUP58, CCT3, SPCS1, SLC34A2, LAMA3, ATP5F1D, PHF2, LBR, TTLL7, ZFTRAF1, TMEM231, PDXK, WIPI2, LDAH, DLX4, CEP128, RNGTT, SMYD5, ATG4C, KDM2A, MAPK10, SPATA4, CEP104, NAPEPLD, PRICKLE2, AP4M1, IGF2BP3, TMEM163, PLEKHG1, ORMDL3, MAP3K1, KLF5, RFX7, SLC12A8, CNOT3, DNAI2, KPNA2, SLC35E3, MIS18BP1, ESF1, CCDC83, IST1, THOP1, BRAP, LRRFIP2, HSF1, PRDM13, HTATIP2, WNT3, SLC25A29, MYSM1, MVB12B, PSMB6, FUCA1, C1GALT1, SNU13, NPLOC4, GPS1, FAM76B, SH3BP5L, DNHD1, TBXT, RNPC3, LRRC57, GMPS, MGAT1, APH1A, NASP, ARHGEF3, MCUR1, XPO5, IGF2R, AAAS, WASHC1, BTK, SLC39A3, SUCLG1, WDR26, IDE, IFRD1, UBE2Z, MTMR9, BARD1, LRRC58, SLC25A1, OSGIN2, DDR2, ANKRD66, DMGDH, RRH, ACBD3, TMEM33, NNT, STX7, DCTN5, TMEM209, REXO4, ACSS3, CHMP1B, MTMR2, ACER3, GPT2, SRRM2, SPRY4, CCDC124, SPATA6, SLC5A3, CACNA1G, PSAP, REPS1, RIMS2, VPS37A, CTH, ASPSCR1, KATNB1, ALOX5, EXOC4, SLC30A5, NKD1, ADAMTS16, STRAP, PIK3CB, OSBP, CHMP2A, XPC, ELAC2, CHAF1B, AHR, HSPA5, HACD3, FOSB, NAA50, SUPT6H, FKBP2, CCDC141, PLIN4, PICALM, TTLL5, KCTD16, CDC7, GREM2, TBC1D8, TICRR, PSMB1, USP19, HOXB1, LZIC, SPCS3, MAT1A, BCL2, KHDC4, PMF1, PEAK1, MAP2K4, UPP1, SEC31A, SLC44A5, UBE2I, ZNF333, RTCB, UBE2T, ATP8A1, SIX4, MBOAT1, BLMH, ECHDC2, WRAP73, GTF2H4, HAUS5, FGF1, YIF1B, PTCD3, BICC1, MYBL2, BFAR, FKBP14, KDM6A, CDC37L1, IFT56, FYRD1, BLTP3B, ATG14, FANCM, SAV1, SREBF2, PTPN13, INPP5J, GLIPR2, CDCA7, ATOH8, ALAD, MRPL24, RRAGD, MGST1, COQ10A, FLAD1, AP3M2, AP3S1, UPRT, MEIS2, MAB21L3, SLC49A3, AHSA1, WNT1, TMC7, GAS1, CCNI, PHRF1, ZNF593, XPO1, MEIOC, INSR, DAP, ZDHHC14, BMP2, TPP1, ABR, SUGT1, LPIN3, DST, SLC7A14, CIRBP, COG7, USP37, BMAL1, CHPF, VANGL1, LCMT2, SLC1A2, FAH, PXDN, E2F7, EFNB2, DKK3, TRMT1, BANF1, MATN1, MED10, HMOX1, MTPN, FOXO3, ATP6AP2, ALG10, ATXN2, LMLN, WIPF2, CKAP2L, ASIC2, MRRF, PGP, SARDH, PXK, ERGIC1, HPS4, SASS6, STING1, PDCD2, GART, PTCHD3, FXR1, RABGGTB, ABHD12B, ENTPD6, OGA, NDUFA2, ROR1, CHRD, TTC29, GP2, UHRF2, KCNT2, SLC29A1, ADAM10, GTSF1L, LSM2, KANSL1, PDCD4, NDRG3, NEUROD4, SAP30L, TM9SF2, GLTP, MED17, WDR90, BPIFC, SYT16, PDE3B, DHODH, RASGRF1, CLYBL, CFAP36, CORO7, MAP2K1, NCAM2, RBL1, SHC3, FBP1, ING3, SLC32A1, MRPL13, CAMK4, DNAJC19, VCPKMT, PM20D1, BRPF1, PRKAR2B, RFK, NIPAL2, RABIF, KCNIP4, FBXO10, ALKBH3, MLF1, G2E3, TMX1, DSTYK, STX17, SEC23A, DNAJC1, PNN, MCTP2, HAAO, SEC16B, SLX1A, SLC22A8, CCNDBP1, CFAP68, KMO, TMEM243, EIF4E, STAG1, PLRG1, DUT, SSR4, ASPG, NUBP2, PPP5C, PTF1A, FLNA, NKX6-2, UFD1, VPS54, DNAJC14, CARM1, KCTD3, MOXD1, COX15, ERP29, TMEM62, RAB4A, KRI1, AJM1, TNFAIP3, SHMT2, PLK4, ACSS2, GPR157, MYBBP1A, WDR24, POLR1F, SET, UPF1, ITGB1, POU3F4, RABL2B, MTBP, COPS5, COMMD2, CTDNEP1, NOTCH4, AMPD3, MLH1, ATAT1, UCKL1, SSR1, STIMATE, DGAT1, GPN1, SSTR5, RBM22, RAPH1, EFCAB6, ERP44, WARS1, ABCA3, METAP1D, PSME4, ICE1, RAC2, MAP3K7, PLPBP, DISP1, MTAP, HHIPL1, MYCN, TBL2, IFI30, VPS41, CDK5R1, PRKAG2, ALDH9A1, USE1, LGI3, STOML2, AKTIP, KIF22, ASPRV1, TNFAIP8, SUZ12, FAM177A1, ACTR3B, UCHL3, ZMAT2, SLC15A4, CELA3B, CHMP5, C1QTNF12, ANP32A, CCDC171, UBR2, ACSL4, ARL5B, SUPT4H1, KCNA2, MICAL3, HIGD1A, SDF2, PPP3R1, NUP205, GFER, CHD7, TNFSF10, CAND1, CLPB, NUP50, NBN, GRAMD1A, LTN1, SNRK, KDM4B, PGM2, FNIP1, FLOT1, POU4F2, HAND2, PCSK1, MBOAT7, CR2, SLC43A2, HYOU1, PARP14, MKLN1, NABP2, SDHAF4, ARL2, ATP5PD, KCTD20, PCF11, ATXN7L3, CIAPIN1, ING4, ITGA9, SAMHD1, TEX11, USP3, PDHB, MALT1, WNT6, CARF, ZNF830, KIF19, HEYL, DNPEP, API5, RIC1, FBXO11, ATF7IP, DBF4, POLDIP3, RFT1, UCHL5, SLC23A2, RSPH1, SPOCK2, DMRTA2, PTPN23, VAMP4, ARFGEF1, EFHC2, NGLY1, HADHB, PSMD2, ELMOD1, PRIM1, MCFD2, CDK14, NPHP4, LHX8, VAC14, UBN1, PDK2, LMX1A, GTF3C6, ABL1, RPE65, ELOC, TIMELESS, TXNDC12, GAL3ST1, SMC1B, DCAF11, POLR3D, MCMBP, DNAJA4, RBM45, CCNB2, EIF4G2, HRH2, NADSYN1, RAB10, ANKRD55, TASP1, PGM1, FIG4, PSMC3, WRNIP1, REEP5, CBFA2T3, MUC4, POC1A, TECPR2, C10orf88, GATD3, CTU2, GFI1B, TWIST2, CUL3, MAST4, WDSUB1, SART1, PHF10, IRAK1BP1, GPR26, SLC20A2, ACADVL, ANKRD28, MORN2, DGCR2, GTPBP2, DOK7, DIS3L, CAMTA1, TEAD4, TRMT11, PRDM6, NCAPD3, AP5Z1, MTIF2, PPP2R2A, EXOG, HES2, FDXACB1, EFTUD2, PTK2, ZSWIM6, HPRT1, ERAP1, HORMAD1, ADSL, LRSAM1, ALDH2, DNAJC22, ARX, SRCIN1, VPS18, SGPL1, DLC1, GOLT1B, CRELD2, DCTD, STK11, YIPF6, TMBIM6, GHITM, B3GLCT, PINK1, CCDC93, SREK1IP1, SMC3, SYNGR1, TXN2, LMBRD1, SLC5A9, RAB14, GSPT1
